Paper: PMC7451988
Source: Rummagene, which extracts columns of genes from supplementary tables. Genes are given as human symbols even where the study used another organism, and not in the table's order.

Column: pgen.1008906.s004.docx-0-Unnamed_0
Caption: **S4 Table**  Percent concordance between KIR*IMP imputed gene dosages and direct typing for a subset of control samples (including 32 CEPH samples).Concordance was calculated on an individual rather than a haplotype basis as phasing was undetermined for laboratory typed samples. Percent concordance is reported either for all individuals (n = 52), or just those with all gene dosages imputed with posterior probability above 0.4 (n = 51) or 0.6 (n = 37). KIR2DS4D = KIR2DS4 deletion allele, KIR2DS4W = KIR2DS4 wild-type.(DOCX)  Click here for additional data file
Genes (7): KIR2DL1 KIR2DL2 KIR2DL3 KIR2DL4 KIR2DS1 KIR2DS2 KIR3DS1
